Paper: PMC8163699
Source: Rummagene, which extracts columns of genes from supplementary tables. Genes are given as human symbols even where the study used another organism, and not in the table's order.

Column: mmc1.docx-0-Building_ID
Caption: Multimedia component 1
Genes (5): APP, CD2, CNR1, CNR2, ID1
